Paper: PMC12219178
Gene lists read by software from the paper's tables and supplementary files (Rummagene). Names were converted to human gene symbols, whatever the organism studied; row order is not kept.

Column: 41598_2025_7178_MOESM2_ESM.xlsx-S3-Unnamed_1
Genes (49): AXL C1QA C1R C1S C2 C3 C4BPB C5 C7 C8B C9 CASP10 CASP3 CASP7 CASP8 CASP9 CD46 CD55 CD59 CFB CFD CFH CFI CLU COLEC12 CR1 CR2 CX3CL1 FAS FASLG FCN1 FCN2 GAS6 IFNG ITGAM ITGAV ITGB2 MASP1 MBL2 MERTK MFGE8 PARD3 PLSCR3 PROS1 SERPING1 SUSD4 TGFB1 TGFB2 TYRO3

Column: 41598_2025_7178_MOESM2_ESM.xlsx-S4-Unnamed_1
Genes (37): C1QC C1R C1S C2 C3 C4BPA C5 C6 C7 C8G C9 CASP3 CD46 CD55 CFB CFD CFH CFI COLEC10 COLEC11 COLEC12 CR1 CR2 CX3CL1 FAS FCN1 FCN2 FCN3 GAS6 MARK3 MASP1 MBL2 MFGE8 PROS1 SERPING1 TYRO3 VTN

Column: 41598_2025_7178_MOESM2_ESM.xlsx-S5-Unnamed_1
Genes (47): APAF1 ATP10A ATP11A ATP8B3 AXL BAX C1QA C1QB C1QC C4A C5AR1 CASP7 CASP8 CASP9 CD59 CFD CLU COLEC11 COLEC12 CR1 CRB2 CSMD1 CX3CL1 CX3CR1 FAS FASLG FCN2 ITGAX ITGB2 ITGB3 LLGL2 MARK1 MARK2 MARK3 MASP1 MASP2 MBP MERTK MFGE8 PARD6A PLSCR1 PLSCR3 PRKCZ SCRIB TGFB1 TGFB2 TYRO3

Column: 41598_2025_7178_MOESM2_ESM.xlsx-S6-Supplementary_Table_6_SMR_and_bayesian_colocalization_results_of_the_association_between_CSNDP_genome-wide_cis-eQTLs_of_the_eQTLGen_Consortium_and_CP; 41598_2025_7178_MOESM2_ESM.xlsx-S6-Unnamed_1
Genes (73): APAF1 ATP10A ATP11A ATP8B1 ATP8B2 ATP8B3 AXL BAK1 BAX BID C1QA C1QB C1QC C2 C3 C4A C4B C4BPA C4BPB C5 C5AR1 CAP1 CASP10 CASP3 CASP7 CASP8 CASP9 CD46 CD55 CD59 CFD CLU COLEC11 COLEC12 CR1 CR2 CRB2 CSMD1 CX3CR1 CYCS DIABLO DLGAP5 FAS FASLG FCN1 GAS6 HTRA2 IFNG ITGAM ITGAV ITGAX ITGB2 ITGB3 LLGL2 MARK2 MARK3 MASP2 MBP MERTK MFGE8 PARD3 PARD6A PARD6G PLSCR1 PLSCR3 PRKCI PRKCZ PROS1 SCRIB SERPING1 SUSD4 TGFB2 TGFB3
